Paper: PMC6825517
Source: Rummagene, which extracts columns of genes from supplementary tables. Genes are given as human symbols even where the study used another organism, and not in the table's order.

Column: v1.xml-Table_1-Unnamed_0
Genes (5): AAK1, BMP2K, GAK, STK16, TBK1
